Gene lists read by software from the paper's tables and supplementary files (Rummagene). Names were converted to human gene symbols, whatever the organism studied; row order is not kept.

Genes (6): CD4 CD8A ICAM1 ICAM2 ICAM3 SELL
Column: JBB2010-841451.nxml--Antigen
Caption: with cytotoxic potential (CD3: 99.9% and CD8: 99.0% at day 77 of culture; see **Table 1**)  Flow cytometric analysis of cell surface markers of FSP11-specific T cells. Expression of several cell surface markers of the FSP-specific T cell bulk culture was analyzed on day 91 of culture by FACS. Given is the percentage of positive cells. The corresponding isotype controls were always under 2.5%CD3CD4CD8CD45RACD45ROCD50CD54CD62LCD102

Paper: PMC2842904
